Paper: PMC4046821
Source: Rummagene, which extracts columns of genes from supplementary tables. Genes are given as human symbols even where the study used another organism, and not in the table's order.

Column: 12864_2012_Article_5571.nxml--Candidate_genes
Caption: and bottom 1% of all smoothed FST values, respectively (Figure 3, Tables 1 and **2**)  Balancing selection: regions in the bottom 1% smoothed F ST valuesCNTNAP2ATP2B1PKP2CCNA2, ANXA5CAMK2DAPBB2GLRA1ERAP2, LNPEPDYSFABCC4FAM5CESRRGXCL2SEC61G, NEK10BOLA (MHC) genes, TNF, AGER, NCR3, C2, CFB, LY6G6F, BTNL2, IL17A, IL17F, CLIC1, CSNK2B, MOGALDH5A1, TDP2, GMNN
Genes (11): ABCC4, APBB2, ATP2B1, BRINP3, CAMK2D, CNTNAP2, DYSF, ESRRG, GLRA1, PKP2, XCL2
